Paper: PMC7185557
Source: Rummagene, which extracts columns of genes from supplementary tables. Genes are given as human symbols even where the study used another organism, and not in the table's order.

Column: main.nxml--Gene_name
Caption: and 11 up-regulated differentially expressed proteins in patients suffering from leptospiral infection (Fig. S2; **Table 2**)  List of significant differentially expressed proteins identified in the Leptospirosis patients using 2D-DIGEAPOA1ALBIGHMC3CLUAPOA4AHSGCFHRGS7IGKCSERPINA1VTNLRG1A1BGC9SERPINA3CPITIH4CFBApo-EIGHA1
Genes (17): CLU, LRG1, C3, APOA4, C9, CFH, VTN, CFB, ITIH4, CP, SERPINA1, AHSG, RGS7, A1BG, SERPINA3, ALB, APOA1
